Paper: PMC5386395
Source: Rummagene, which extracts columns of genes from supplementary tables. Genes are given as human symbols even where the study used another organism, and not in the table's order.

Column: v1.xml-Table_1-Gene
Genes (30): PITX2 RYR1 NKX2-5 SCN5A KCND3 CUX2 ABCC9 KCNE2 SYNE2 AOPEP NPPA KCNH2 PRRX1 ZFHX3 NEURL1 KCNA5 KCNQ1 SCN10A CAND2 KCNN3 CAV1 HCN4 PRKAG2 SCN4B LMNA KCNJ2 NUP155 GJA1 TBX5 GJA5
